Paper: PMC6584621
Gene lists read by software from the paper's tables and supplementary files (Rummagene). Names were converted to human gene symbols, whatever the organism studied; row order is not kept.

Column: 41598_2019_45066_MOESM6_ESM.xlsx-Genera-Unnamed_10
Caption: SSC6, SSC7, SSC8, SSC9, SSC10, SSC11, SSC13, SSC14, SSC15, SSC18 and SSCX (Supplementary Table **S4**)  Supplementary Table S4
Genes (13): NEK7, GNA12, DIAPH3, FGF13, HECW2, PCDH17, SORL1, PLCL2, IQCE, EVC, DENND1B, MALRD1, SUSD4
